Source: Rummagene, which extracts columns of genes from supplementary tables. Genes are given as human symbols even where the study used another organism, and not in the table's order.

Genes (7): ACACA ACSL4 ALOX5 FADS2 GCLM NOX1 ZEB1
Column: 12885_2021_Article_8687.nxml--ID
Caption: prognostic-related FRGs, 7 prognostic-related FRGs were screened out through multivariate Cox regression analyses (Table **1**)  Regression coefficient of 7 FRGs based on multivariate Cox regressionACSL4ALOX5GCLMACACAZEB1FADS2NOX1

Genes (10): ACSL4 AKR1C1 AKR1C2 AKR1C3 ALOX12 ALOX15 ALOX5 ATP5MC3 NFE2L2 PGD
Column: 12885_2021_8687_MOESM1_ESM.docx-0-Ferroptosis-related_genes
Caption: acquired from previous research [9, 10, 24, 25] and are presented in Supplementary Table **S1**  Additional file 1: Supplementary Table S1. Sixty ferroptosis-related genes

Genes (10): CARS1 CBS CD44 CHAC1 CISD1 CS DPP4 FANCD2 IREB2 KEAP1
Column: 12885_2021_8687_MOESM1_ESM.docx-0-Ferroptosis-related_genes_1
Caption: acquired from previous research [9, 10, 24, 25] and are presented in Supplementary Table **S1**  Additional file 1: Supplementary Table S1. Sixty ferroptosis-related genes

Genes (10): CRYAB GCLC GCLM GLS2 GPX4 GSS HMGCR HMOX1 HSPB1 NQO1
Column: 12885_2021_8687_MOESM1_ESM.docx-0-Ferroptosis-related_genes_2
Caption: acquired from previous research [9, 10, 24, 25] and are presented in Supplementary Table **S1**  Additional file 1: Supplementary Table S1. Sixty ferroptosis-related genes

Genes (10): ACSF2 FDFT1 LPCAT3 MT1G NCOA4 PTGS2 RPL8 SAT1 SLC1A5 SLC7A11
Column: 12885_2021_8687_MOESM1_ESM.docx-0-Ferroptosis-related_genes_3
Caption: acquired from previous research [9, 10, 24, 25] and are presented in Supplementary Table **S1**  Additional file 1: Supplementary Table S1. Sixty ferroptosis-related genes

Genes (10): ACO1 AIFM2 EMC2 FTH1 GOT1 HSBP1 NOX1 PHKG2 TFRC TP53
Column: 12885_2021_8687_MOESM1_ESM.docx-0-Ferroptosis-related_genes_4
Caption: acquired from previous research [9, 10, 24, 25] and are presented in Supplementary Table **S1**  Additional file 1: Supplementary Table S1. Sixty ferroptosis-related genes

Genes (10): ABCC1 ACACA ACSL3 FADS2 G6PD NFS1 PEBP1 SQLE STEAP3 ZEB1
Column: 12885_2021_8687_MOESM1_ESM.docx-0-Ferroptosis-related_genes_5
Caption: acquired from previous research [9, 10, 24, 25] and are presented in Supplementary Table **S1**  Additional file 1: Supplementary Table S1. Sixty ferroptosis-related genes

Paper: PMC8380338
